Paper: PMC10991009 (part 1 of 2)
Source: Rummagene, which extracts columns of genes from supplementary tables. Genes are given as human symbols even where the study used another organism, and not in the table's order.

Column: 18_2024_5204_MOESM3_ESM.xlsx-Supplementary_Table_S3-Supplementary_Table_S3_Differentially_enriched_TAF15_RNA_genes_regulated_by_PKA_phosphorylation
Genes (1340): ABCA5, ABCC1, ABCG1, ABHD3, ABRAXAS2, ACTN4, ACTR8, ADAMTS19, ADAMTS6, ADAT1, ADD2, ADI1, AFDN, AFG1L, AFTPH, AGA, AGBL3, AGGF1, AGO1, AGRN, AHNAK2, AHSA1, AIFM1, AKAP19, AKIRIN2, AKR1B1, ALDH1A2, ALG14, ALG5, ALKBH1, ALKBH2, ANKMY1, ANKMY2, ANKRD27, ANKRD46, ANLN, ANO5, ANP32A, ANP32B, ANTXR1, ANTXR2, ANXA2, ANXA4, AOAH, AP1S3, AP3B1, AP3M1, APBA2, ARAP3, AREL1, ARFGEF1, ARFIP2, ARG2, ARHGAP26, ARHGEF7, ARL6IP6, ARMC10, ARPC1A, ARPC5L, ARRDC3, ARSK, ARVCF, ASPM, ATG12, ATG5, ATIC, ATL3, ATP1A1, ATP1B1, ATP2B1, ATP5MC2, ATP5MK, ATP5PF, ATP5PO, ATP6AP1, ATP6V1E1, ATP7B, ATP8A1, ATP8B2, ATP9A, AUH, AURKB, B3GALNT1, B4GALT3, BAD, BAG6, BAMBI, BANF1, BCAP31, BCHE, BCL2L2, BCLAF1, BCORL1, BDH2, BEND3, BET1, BEX2, BICRA, BIRC6, BIVM, BLOC1S2, BMI1, BORA, BPNT1, BPTF, BRCA1, BRCA2, BRCC3, BTBD3, BUD13, BZW2, C10orf88, C11orf71, C12orf76, C18orf54, C1GALT1C1, C1QBP, C1orf198, C1orf52, C20orf204, C22orf39, C2orf68, C3orf38, C4orf33, C4orf46, C5orf22, CA2, CAAP1, CACNB2, CALM2, CALR, CALU, CAND1, CANX, CAPNS1, CASP10, CAT, CBL, CBLB, CBX2, CBX3, CBX5, CCDC112, CCDC117, CCDC125, CCDC126, CCDC150, CCDC32, CCDC47, CCDC50, CCDC59, CCDC71L, CCDC93, CCNDBP1, CCP110, CCT6A, CCT8, CD164, CDC34, CDCA8, CDHR3, CDIN1, CDK17, CDK18, CDK9, CDO1, CDS1, CENATAC, CENPF, CENPH, CENPO, CENPT, CEP135, CEP170, CEP41, CEP55, CEP85, CERK, CETN2, CFAP44, CFLAR, CHCHD3, CHCHD4, CHD2, CHD6, CHD7, CHML, CHMP1B, CHMP2B, CHMP7, CHURC1, CILK1, CIPC, CISD1, CKAP2, CKAP4, CLDN12, CLDND1, CLGN, CLIC1, CLTC, CLU, CMTR1, CNDP2, CNNM2, CNOT1, CNOT10, CNOT8, CNTLN, COA4, COA5, COBLL1, COIL, COL25A1, COL4A6, COLEC12, COMMD2, COPRS, COPZ1, COX16, COX17, COX6B1, CPEB2, CPOX, CRAT, CRBN, CREBL2, CREG1, CRTC2, CSDE1, CSE1L, CSPG5, CSTB, CTCF, CTNNBL1, CTPS2, CUTC, CWC15, CXorf38, CYB561D1, CYCS, CYLD, CYREN, DAD1, DAZAP1, DAZAP2, DBN1, DBT, DCAF12, DCAF8, DCBLD1, DCLRE1C, DCTN2, DDX1, DDX21, DDX3X, DEK, DENND6A, DEPDC1B, DERL1, DGCR8, DGKE, DHRS7, DHRSX, DHX29, DHX38, DIDO1, DIMT1, DLGAP5, DMTF1, DNAAF5, DNAH14, DNAJB11, DNAJC12, DNAJC18, DNAJC6, DNAJC7, DNAL1, DNASE1, DNHD1, DNMT1, DOCK11, DOCK7, DOCK9, DONSON, DPH7, DPYSL3, DR1, DRAM2, DTD2, DYNC1H1, DYNC1LI2, DYNC2H1, DYNLL1, DYNLL2, DYNLT1, E2F5, EBPL, EEF1A1, EEF1AKMT2, EEF1B2, EEF1D, EFL1, EFNB2, EFR3A, EGFL7, EHD4, EIF3A, EIF3G, EIF4A2, EIF4G2, EIF5, EIF5AL1, EIF5B, ELAVL2, ELL2, ELOC, EMC3, ENAH, ENO1, ENSA, ENTPD7, EP400, EPB41L3, EPN1, EPRS1, ERC2, ERCC5, ERICH4, ERLIN1, ERN1, ERP44, ESYT1, ETNK1, EWSR1, EXD2, EXOC6, EXOC6B, FADS1, FAM13A, FAM168B, FAM171B, FAM177A1, FAM219B, FAM32A, FAM53C, FAM8A1, FAM91A1, FANCF, FARSA, FBXL18, FBXO8, FECH, FH, FHIP2B, FKBP10, FKBP8, FKBP9, FLRT2, FLVCR1, FMN2, FMNL3, FNDC7, FNIP2, FOCAD, FOXK2, FOXN3, FRS2, FRYL, FSD1L, FTH1, FTSJ3, FUCA2, FUS, FXR2, G3BP1, GALNS, GART, GATA2, GATAD1, GBE1, GCC2, GCH1, GCLM, GDE1, GGA3, GGCT, GIPC1, GLB1L3, GLI3, GLYR1, GMCL1, GMEB1, GNG12, GNPDA1, GOLGA7, GOLM2, GORAB, GPAM, GPAT3, GPBP1, GPC4, GPR157, GPRASP2, GPT2, GSR, GSTO1, GTF2F1, GTF3C4, GTPBP4, GUCD1, H2BC11, H3-3A, H3-3B, H4C16, HACD2, HACL2, HADHB, HARS2, HAUS1, HAUS2, HAUS5, HBP1, HCFC2, HDHD2, HDLBP, HEATR5A, HEBP1, HELLS, HERC5, HES1, HEXD, HIGD1A, HIP1R, HK1, HLA-B, HLCS, HMBOX1, HMCES, HMGA1, HMGN5, HMGXB3, HMOX2, HNRNPA1, HNRNPA2B1, HNRNPA3, HNRNPD, HNRNPDL, HNRNPH1, HNRNPH3, HNRNPK, HNRNPR, HNRNPU, HOGA1, HOXA10, HOXA11, HOXB6, HOXD10, HPS3, HPSE, HSD17B6, HSP90AA1, HSP90B1, HSPA5, HSPA9, HSPD1, HUS1, IAH1, ID1, IER3IP1, IFIT5, IFNAR2, IFNGR2, IFT20, IFT25, IFT52, IFT57, IGSF3, IKBKB, IL13RA1, IL1RAP, ILF3, ILKAP, IMPDH2, ING1, ING2, INPP1, IPMK, IPO5, IPO7, IQCC, IRAK4, IRS2, ISL1, ISY1, ITPRIPL2, ITSN1, JADE1, JAK3, JMJD4, JMJD6, JRKL, KANSL1L, KAT6B, KAT8, KATNAL1, KBTBD2, KCNG3, KCNJ14, KCNK1, KCTD12, KCTD20, KCTD9, KDM1A, KDM2B, KDM5A, KHDC1, KHDRBS1, KICS2, KIF11, KIF13A, KIF26A, KIF2C, KIF3B, KIF5B, KIRREL1, KLF10, KLF3, KLHL12, KLHL18, KLHL2, KLHL20, KLHL29, KLHL36, KLHL5, KLRG2, KMT2A, KNOP1, KPNB1, KRI1, KSR2, KTI12, KTN1, L3MBTL4, LACC1, LAMC1, LAP3, LAPTM4A, LARS1, LARS2, LBR, LCN12, LDHB, LDHC, LEMD2, LEPR, LGALSL, LGMN, LMBRD1, LMO4, LNX2, LONP1, LPAR1, LPCAT1, LPCAT3, LRRFIP1, LSM14B, LSM6, LTO1, LUC7L3, LUZP1, LY6G5B, LYPLA1, LZTFL1, M6PR, MACF1, MACIR, MAF, MAGOHB, MAIP1, MALT1, MANBA, MAP2K4, MAP2K5, MAPK6, MARCHF6, MARK3, MARVELD1, MARVELD2, MATCAP1, MATK, MATR3, MBD2, MBD4, MBNL2, MBNL3, MCF2L, MCL1, MCMBP, MCOLN2, MCUR1, MDFIC, MDM2, MDN1, MECOM, MED4, METTL17, METTL2A, METTL8, METTL9, MEX3A, MFAP1, MGAT2, MGAT4A, MGME1, MIB1, MICALL1, MICU1, MICU3, MIMS1, MIMS2, MISO1, MITD1, MKI67, MLEC, MLF1, MMADHC, MME, MMS22L, MND1, MNT, MON1A, MORF4L1, MOSMO, MOSPD2, MPC1, MPHOSPH6, MPP7, MRAS, MREG, MRPL1, MRPL15, MRPL33, MRPL51, MRPS10, MRPS11, MRPS2, MRPS25, MRPS28, MRPS7, MRRF, MRS2, MRTO4, MSANTD2, MSL2, MTARC1, MTBP, MTFR2, MTHFD1L, MTR, MTRES1, MTREX, MTRFR, MTSS2, MTX2, MXD1, MYBBP1A, MYL12A, MYO1D, MYO3A, MYOM2, MYRF, NANP, NASP, NBR1, NCOA1, NCOR1, NCSTN, NDUFA11, NDUFA6, NDUFA8, NDUFB1, NDUFB6, NDUFC1, NDUFS1, NDUFS3, NDUFV2, NEDD4, NEIL2, NEIL3, NEK7, NEK9, NF1, NFIB, NFIL3, NGDN, NIP7, NIPAL1, NKAP, NKD1, NKRF, NKTR, NME7, NOA1, NPEPPS, NPLOC4, NR1H3, NR2F1, NREP, NRIP3, NRP2, NSD2, NSF, NT5C2, NUCKS1, NUCLEOLIN, NUDT12, NUDT13, NUDT15, NUDT9, NUFIP2, NUP35, NUTF2, NXF1, NXN, NXNL2, ODAD2, OGFRL1, OGT, OSBPL1A, OSBPL6, OSGIN2, OSTF1, OTUD5, OVGP1, OXA1L, OXCT1, P2RY1, PABPC1, PAIP2, PAK1IP1, PANK3, PANX1, PAQR4, PARP2, PASK, PAWR, PBX3, PCBP1, PCCA, PCDH18, PCDH9, PCGF3, PCOLCE2, PCSK5, PCYT1A, PDAP1, PDCD10, PDCD2, PDE12, PDE3B, PDE9A, PDHA1, PDIA6, PDIK1L, PDK1, PEA15, PEF1, PELI1, PELO, PES1, PEX13, PFDN4, PGAP4, PGM2, PGS1, PHACTR4, PHF13, PHF3, PHIP, PHLPP2, PIAS1, PIDD1, PIGM, PIGP, PIH1D1, PIN1, PIP4P1, PISD, PITHD1, PKD2, PKIB, PLA2G4A, PLAGL1, PLEKHH1, PLEKHJ1, PLEKHM2, PLS3, PLXDC2, PMS1, PMS2, PNISR, PNN, PNP, PNRC1, POLA2, POLE, POLI, POLM, POLR1B, POLR2B, POLR2C, POLR2J, POMK, POMP, PON2, POP1, POT1, PPIG, PPIL1, PPM1B, PPM1E, PPP1CB, PPP1R2, PPP1R3B, PPP3CC, PPP6C, PPP6R2, PRCC, PRELID2, PREX2, PRKACB, PRKAR2B, PRKD1, PRKD2, PRKDC, PRKRIP1, PRMT6, PRMT9, PRNP, PROCR, PROS1, PRRC2C, PSMA4, PSMC2, PSMD10, PSMD3, PSMD7, PSME2, PTCD2, PTCH2, PTPN11, PTPN18, PTPN21, PTS, PTTG1, PUM2, PWWP2A, PXN, QKI, QRICH1, QSOX2, R3HDM1, R3HDM2, RAB27A, RAB33B, RAB3D, RAB5A, RAB6C, RAB7A, RABGGTB, RACK1, RAD17, RAD51B, RAD52, RALBP1, RAN, RANBP6, RAPGEF6, RASA2, RASAL2, RB1CC1, RBBP6, RBBP9, RBM20, RBM22, RBM26, RBM39, RBM42, RBM4B, RBM7, RCN1, RDH10, RELCH, RELN, REXO5, RFC1, RFC3, RFT1, RFX7, RGMB, RGS17, RGS7BP, RHOB, RHOBTB3, RIF1, RINT1, RMDN1, RMDN3, RNASEH2B, RNF103, RNF144A, RNF149, RNF2, RNF20, RNF220, RNF43, ROBO2, RP9, RPAP2, RPGRIP1L, RPL11, RPL14, RPL23, RPL23A, RPL24, RPL27, RPL37, RPL5, RPL7A, RPL8, RPS19BP1, RPS27, RPS3, RPS3A, RPS4X, RPS5, RPS6, RPS6KC1, RPS8, RPTOR, RRAGB, RRP1, RSF1, RSRP1, RTKN, RTL6, RUFY1, RYBP, S100A13, SAAL1, SACS, SAMTOR, SATB1, SAXO6, SBNO1, SCAF11, SCYL3, SDAD1, SDCCAG8, SDHB, SEC13, SEC14L2, SEC16A, SEC24B, SECISBP2L, SELENOS, SELENOT, SEMA3E, SENP5, SEPSECS, SEPTIN9, SERBP1, SERINC1, SERINC5, SERTAD4, SETD1B, SETD3, SETD5, SF3A1, SF3B1, SFPQ, SGK3, SGMS2, SGPL1, SGPP1, SH3D19, SH3GL3, SHISA5, SHLD2, SHMT1, SHOX2, SHPRH, SHROOM3, SIM2, SLAIN2, SLC10A7, SLC14A1, SLC15A4, SLC16A1, SLC16A7, SLC16A9, SLC17A5, SLC19A2, SLC20A1, SLC25A12, SLC25A17, SLC25A23, SLC25A30, SLC25A32, SLC25A36, SLC25A40, SLC27A2, SLC29A2, SLC2A1, SLC2A12, SLC35A1, SLC35A5, SLC35D1, SLC38A1, SLC41A1, SLC41A2, SLC41A3, SLC45A4, SLC47A1, SLC49A4, SLC4A1AP, SLC60A2, SLC7A6, SLC7A8, SLC9A6, SLFN5, SLITRK5, SLU7, SMAD9, SMAP2, SMC1A, SMC3, SMG8, SMIM13, SMIM19, SMN2, SMS, SMURF1, SMYD2, SNAI2, SNCA, SNRK, SNRPB, SNRPB2, SNRPD2, SNX13, SNX24, SOCS5, SON, SOX4, SOX6, SPAG1, SPAG5, SPAST, SPATS2, SPCS1, SPCS2, SPCS3, SPG11, SPG21, SPICE1, SPIN4, SPRING1, SPTBN1, SPX, SQSTM1, SRF, SRGAP1, SRI, SRP19, SRPK1, SRRM1, SRRM2, SRSF1, SRSF10, SRSF11, SRSF12, SRSF3, SRSF7, SSB, SSX2IP, ST6GALNAC4, STAMBP, STAT1, STC1, STEEP1, STK3, STK33, STK38L, STMP1, STXBP1, STYX, SUGT1, SUMF1, SUPV3L1, SWT1, SYF2, SYNCRIP, SYNGR1, SYNJ2BP, SZT2, TADA1, TAF10, TAF13, TAF1D, TAF6, TAMM41, TANK, TAOK1, TAPT1, TARDBP, TAS2R19, TASOR2, TATDN1, TATDN2, TBC1D14, TBC1D24, TBK1, TCEA1, TCF19, TCF4, TCP1, TDRP, TEC, TENT4A, TET2, TFB1M, TFPI, TGFBR2, TGFBR3, TGS1, THAP6, THAP9, THOC1, TIA1, TIAM2, TIFA, TIGAR, TIGD2, TIMM44, TIMM8A, TLCD5, TLE4, TM2D2, TM9SF3, TMEM100, TMEM129, TMEM131L, TMEM132A, TMEM135, TMEM167B, TMEM178A, TMEM181, TMEM182, TMEM218, TMEM250, TMEM263, TMEM39A, TMEM64, TMEM80, TMEM87A, TMEM87B, TMEM9B, TMPO, TMTC4, TMUB2, TNFRSF19, TNKS2, TNPO1, TNS3, TOP1, TOP2A, TOPORS, TOR3A, TOX4, TP53INP1, TP53RK, TPD52L2, TPM3, TRA2B, TRAF5, TRAK2, TRAPPC11, TRAPPC2, TRAPPC2L, TRIAP1, TRIM16, TRIM24, TRIM3, TRIM6, TRIM9, TRIR, TRMT10B, TRPC4AP, TRRAP, TSC22D1, TSG101, TSHZ3, TSLIG1, TSPAN12, TSPAN3, TSPYL4, TTC1, TTC39B, TTLL7, TTPAL, TTYH3, TUBD1, TWF1, TWSG1, TXNDC12, TXNRD1, TYSND1, TYW5, U2AF1, UBA2, UBE2D1, UBE2D3, UBE2G2, UBE2K, UBE2L3, UBR2, UBTD2, UCHL1, UCK2, UEVLD, UFC1, UFSP2, UGT8, UIMC1, ULBP3, UNC5C, UNK, UQCRB, UQCRC1, UQCRQ, USP1, USP12, USP22, USP34, USP44, USP53, USP6NL, USP9X, USPL1, UTP14A, UTP15, UTP4, UVSSA, VAMP3, VAMP7, VANGL1, VASH1, VEZF1, VPS13C, VPS13D, VPS4B, VTI1A, WARS2, WASF2, WASHC3, WDPCP, WDR31, WDR37, WDR44, WDR5B, WDR62, WDR70, WDTC1, WRAP73, WSB1, WWP1, XPNPEP1, XPO1, XPOT, XRCC2, XRN1, YARS2, YBX1, YBX3, YJEFN3, YPEL2, YWHAE, YY1, ZBTB10, ZBTB18, ZBTB26, ZBTB37, ZBTB41, ZBTB43, ZC2HC1A, ZCCHC10, ZDBF2, ZDHHC20, ZFP37, ZFYVE19, ZMYM2, ZMYM4, ZMYND11, ZNF14, ZNF182, ZNF207, ZNF224, ZNF267, ZNF273, ZNF282, ZNF283, ZNF300, ZNF326, ZNF33A, ZNF354B, ZNF407, ZNF440, ZNF548, ZNF551, ZNF566, ZNF567, ZNF616, ZNF618, ZNF638, ZNF674, ZNF697, ZNF704, ZNF714, ZNF721, ZNF738, ZNF75D, ZNF772, ZNF782, ZNF813, ZNF891, ZNRF2, ZRANB2, ZWILCH

Column: 18_2024_5204_MOESM3_ESM.xlsx-Supplementary_Table_S3-Unnamed_1
Genes (1348): ABCA5, ABCC1, ABCG1, ABHD3, ABRAXAS2, ACTN4, ACTR8, ADAMTS19, ADAMTS6, ADAT1, ADD2, ADI1, AFDN, AFG1L, AFTPH, AGA, AGBL3, AGGF1, AGO1, AGRN, AHNAK2, AHSA1, AIFM1, AKAP19, AKIRIN2, AKR1B1, ALDH1A2, ALG14, ALG5, ALKBH1, ALKBH2, ANKMY1, ANKMY2, ANKRD27, ANKRD46, ANLN, ANO5, ANP32A, ANP32B, ANTXR1, ANTXR2, ANXA2, ANXA4, AOAH, AP1S3, AP3B1, AP3M1, APBA2, ARAP3, AREL1, ARFGEF1, ARFIP2, ARG2, ARHGAP26, ARHGEF7, ARL6IP6, ARMC10, ARMCX5-GPRASP2, ARPC1A, ARPC5L, ARRDC3, ARSK, ARVCF, ASPM, ATG12, ATG5, ATIC, ATL3, ATP1A1, ATP1B1, ATP2B1, ATP5MC2, ATP5MK, ATP5PF, ATP5PO, ATP6AP1, ATP6V1E1, ATP7B, ATP8A1, ATP8B2, ATP9A, AUH, AURKB, B3GALNT1, B4GALT3, BAD, BAG6, BAMBI, BANF1, BCAP31, BCHE, BCL2L2, BCLAF1, BCORL1, BDH2, BEND3, BET1, BEX2, BICRA, BIRC6, BIVM, BLOC1S2, BMI1, BORA, BPNT1, BPTF, BRCA1, BRCA2, BRCC3, BTBD3, BUD13, BZW2, C10orf88, C11orf71, C12orf76, C18orf54, C1GALT1C1, C1QBP, C1orf198, C1orf52, C20orf204, C22orf39, C2orf68, C3orf38, C4orf33, C4orf46, C5orf22, CA2, CAAP1, CACNB2, CALM2, CALR, CALU, CAND1, CANX, CAPNS1, CASP10, CAT, CBL, CBLB, CBX2, CBX3, CBX5, CCDC112, CCDC117, CCDC125, CCDC126, CCDC150, CCDC32, CCDC47, CCDC50, CCDC59, CCDC71L, CCDC93, CCNDBP1, CCP110, CCT6A, CCT8, CD164, CDC34, CDCA8, CDHR3, CDIN1, CDK17, CDK18, CDK9, CDO1, CDS1, CENATAC, CENPF, CENPH, CENPO, CENPT, CEP135, CEP170, CEP41, CEP55, CEP85, CERK, CETN2, CFAP44, CFLAR, CHCHD3, CHCHD4, CHD2, CHD6, CHD7, CHML, CHMP1B, CHMP2B, CHMP7, CHURC1, CILK1, CIPC, CISD1, CKAP2, CKAP4, CLDN12, CLDND1, CLGN, CLIC1, CLTC, CLU, CMTR1, CNDP2, CNNM2, CNOT1, CNOT10, CNOT8, CNTLN, COA4, COA5, COBLL1, COIL, COL25A1, COL4A6, COLEC12, COMMD2, COPRS, COPZ1, COX16, COX17, COX6B1, CPEB2, CPOX, CRAT, CRBN, CREBL2, CREG1, CRTC2, CSDE1, CSE1L, CSPG5, CSTB, CTCF, CTNNBL1, CTPS2, CUTC, CWC15, CXorf38, CYB561D1, CYCS, CYLD, CYREN, DAD1, DAZAP1, DAZAP2, DBN1, DBT, DCAF12, DCAF8, DCBLD1, DCLRE1C, DCTN2, DDX1, DDX21, DDX3X, DEK, DENND6A, DEPDC1B, DERL1, DGCR8, DGKE, DHRS11, DHRS7, DHRSX, DHX29, DHX38, DIDO1, DIMT1, DLGAP5, DMTF1, DNAAF5, DNAH14, DNAJB11, DNAJC12, DNAJC18, DNAJC6, DNAJC7, DNAL1, DNASE1, DNHD1, DNMT1, DOCK11, DOCK7, DOCK9, DONSON, DPH7, DPYSL3, DR1, DRAM2, DTD2, DYNC1H1, DYNC1LI2, DYNC2H1, DYNLL1, DYNLL2, DYNLT1, E2F5, EBPL, EEF1A1, EEF1AKMT2, EEF1B2, EEF1D, EFL1, EFNB2, EFR3A, EGFL7, EHD4, EIF3A, EIF3G, EIF4A2, EIF4G2, EIF5, EIF5AL1, EIF5B, ELAVL2, ELL2, ELOC, EMC3, ENAH, ENO1, ENSA, ENTPD7, EP400, EPB41L3, EPN1, EPRS1, ERC2, ERCC5, ERICH4, ERLIN1, ERN1, ERP44, ESYT1, ETNK1, EWSR1, EXD2, EXOC6, EXOC6B, FADS1, FAM13A, FAM168B, FAM171B, FAM177A1, FAM219B, FAM32A, FAM53C, FAM8A1, FAM91A1, FANCF, FARSA, FBXL18, FBXO8, FECH, FH, FHIP2B, FKBP10, FKBP8, FKBP9, FLRT2, FLVCR1, FMN2, FMNL3, FNDC7, FNIP2, FOCAD, FOXK2, FOXN3, FRS2, FRYL, FSD1L, FTH1, FTSJ3, FUCA2, FUS, FXR2, G3BP1, GALNS, GART, GATA2, GATAD1, GBE1, GCC2, GCH1, GCLM, GDE1, GGA3, GGCT, GIPC1, GLB1L3, GLI3, GLYR1, GMCL1, GMEB1, GNG12, GNPDA1, GOLGA7, GOLM2, GORAB, GPAM, GPAT3, GPBP1, GPC4, GPR157, GPRASP2, GPT2, GSR, GSTO1, GTF2F1, GTF3C4, GTPBP4, GUCD1, H2BC11, H3-3A, H3-3B, H4C16, HACD2, HACL2, HADHB, HARS2, HAUS1, HAUS2, HAUS5, HBP1, HCFC2, HDHD2, HDLBP, HEATR5A, HEBP1, HELLS, HERC5, HES1, HEXD, HIGD1A, HIP1R, HK1, HLA-B, HLCS, HMBOX1, HMCES, HMGA1, HMGN5, HMGXB3, HMOX2, HNRNPA1, HNRNPA2B1, HNRNPA3, HNRNPD, HNRNPDL, HNRNPH1, HNRNPH3, HNRNPK, HNRNPR, HNRNPU, HOGA1, HOXA10, HOXA11, HOXB6, HOXD10, HPS3, HPSE, HSD17B6, HSP90AA1, HSP90B1, HSPA5, HSPA9, HSPD1, HUS1, IAH1, ID1, IER3IP1, IFIT5, IFNAR2, IFNGR2, IFT20, IFT25, IFT52, IFT57, IGSF3, IKBKB, IL13RA1, IL1RAP, ILF3, ILKAP, IMPDH2, ING1, ING2, INPP1, IPMK, IPO5, IPO7, IQCC, IRAK4, IRS2, ISL1, ISY1, ITPRIPL2, ITSN1, JADE1, JAK3, JMJD4, JMJD6, JRKL, KANSL1L, KAT6B, KAT8, KATNAL1, KBTBD2, KCNG3, KCNJ14, KCNK1, KCTD12, KCTD20, KCTD9, KDM1A, KDM2B, KDM5A, KHDC1, KHDRBS1, KICS2, KIF11, KIF13A, KIF26A, KIF2C, KIF3B, KIF5B, KIRREL1, KLF10, KLF3, KLHL12, KLHL18, KLHL2, KLHL20, KLHL23, KLHL29, KLHL36, KLHL5, KLRG2, KMT2A, KNOP1, KPNB1, KRI1, KSR2, KTI12, KTN1, L3MBTL4, LACC1, LAMC1, LAP3, LAPTM4A, LARS1, LARS2, LBR, LCN12, LDHB, LDHC, LEMD2, LEPR, LGALSL, LGMN, LMBRD1, LMO4, LNX2, LONP1, LPAR1, LPCAT1, LPCAT3, LRRFIP1, LSM14B, LSM6, LTO1, LUC7L3, LUZP1, LY6G5B, LYPLA1, LZTFL1, M6PR, MACF1, MACIR, MAF, MAGOHB, MAIP1, MALT1, MANBA, MAP2K4, MAP2K5, MAPK6, MARCHF6, MARK3, MARVELD1, MARVELD2, MATCAP1, MATK, MATR3, MBD2, MBD4, MBNL2, MBNL3, MCF2L, MCL1, MCMBP, MCOLN2, MCUR1, MDFIC, MDM2, MDN1, MECOM, MED4, METTL17, METTL2A, METTL8, METTL9, MEX3A, MFAP1, MGAT2, MGAT4A, MGME1, MIB1, MICALL1, MICU1, MICU3, MIMS1, MIMS2, MISO1, MITD1, MKI67, MLEC, MLF1, MMADHC, MME, MMS22L, MND1, MNT, MON1A, MORF4L1, MOSMO, MOSPD2, MPC1, MPHOSPH6, MPP7, MRAS, MREG, MRPL1, MRPL15, MRPL33, MRPL51, MRPS10, MRPS11, MRPS2, MRPS25, MRPS28, MRPS7, MRRF, MRS2, MRTO4, MSANTD2, MSL2, MT-ND2, MTARC1, MTBP, MTFR2, MTHFD1L, MTR, MTRES1, MTREX, MTRFR, MTSS2, MTX2, MXD1, MYBBP1A, MYL12A, MYO1D, MYO3A, MYOM2, MYRF, NANP, NASP, NBR1, NCOA1, NCOR1, NCSTN, NDUFA11, NDUFA6, NDUFA8, NDUFB1, NDUFB6, NDUFC1, NDUFS1, NDUFS3, NDUFV2, NEDD4, NEIL2, NEIL3, NEK7, NEK9, NF1, NFIB, NFIL3, NGDN, NIP7, NIPAL1, NKAP, NKD1, NKRF, NKTR, NME7, NOA1, NPEPPS, NPLOC4, NR1H3, NR2F1, NREP, NRIP3, NRP2, NSD2, NSF, NT5C2, NUCKS1, NUCLEOLIN, NUDT12, NUDT13, NUDT15, NUDT9, NUFIP2, NUP35, NUTF2, NXF1, NXN, NXNL2, ODAD2, OGFRL1, OGT, OSBPL1A, OSBPL6, OSGIN2, OSTF1, OTUD5, OVGP1, OXA1L, OXCT1, P2RY1, PABPC1, PAIP2, PAK1IP1, PANK3, PANX1, PAQR4, PARP2, PASK, PAWR, PBX3, PCBP1, PCCA, PCDH18, PCDH9, PCGF3, PCOLCE2, PCSK5, PCYT1A, PDAP1, PDCD10, PDCD2, PDE12, PDE3B, PDE9A, PDHA1, PDIA6, PDIK1L, PDK1, PEA15, PEF1, PELI1, PELO, PES1, PEX13, PFDN4, PGAP4, PGM2, PGS1, PHACTR4, PHF13, PHF3, PHIP, PHLPP2, PIAS1, PIDD1, PIGM, PIGP, PIH1D1, PIN1, PIP4P1, PISD, PITHD1, PKD2, PKIB, PLA2G4A, PLAGL1, PLEKHH1, PLEKHJ1, PLEKHM2, PLS3, PLXDC2, PMS1, PMS2, PNISR, PNN, PNP, PNRC1, POLA2, POLE, POLI, POLM, POLR1B, POLR2B, POLR2C, POLR2J, POMK, POMP, PON2, POP1, POT1, PPIG, PPIL1, PPM1B, PPM1E, PPP1CB, PPP1R2, PPP1R3B, PPP3CC, PPP6C, PPP6R2, PRCC, PRELID2, PREX2, PRKACB, PRKAR2B, PRKD1, PRKD2, PRKDC, PRKRIP1, PRMT6, PRMT9, PRNP, PROCR, PROS1, PRRC2C, PSMA4, PSMC2, PSMD10, PSMD3, PSMD7, PSME2, PTCD2, PTCH2, PTPN11, PTPN18, PTPN21, PTS, PTTG1, PUM2, PWWP2A, PXN, QKI, QRICH1, QSOX2, R3HDM1, R3HDM2, RAB27A, RAB33B, RAB3D, RAB5A, RAB6C, RAB7A, RABGGTB, RACK1, RAD17, RAD51B, RAD52, RALBP1, RAN, RANBP6, RAPGEF6, RASA2, RASAL2, RB1CC1, RBBP6, RBBP9, RBM20, RBM22, RBM26, RBM39, RBM42, RBM4B, RBM7, RCN1, RDH10, RELCH, RELN, REXO5, RFC1, RFC3, RFT1, RFX7, RGMB, RGS17, RGS7BP, RHOB, RHOBTB3, RIF1, RINT1, RMDN1, RMDN3, RNASEH2B, RNF103, RNF144A, RNF149, RNF2, RNF20, RNF220, RNF43, ROBO2, RP9, RPAP2, RPGRIP1L, RPL11, RPL14, RPL23, RPL23A, RPL24, RPL27, RPL37, RPL5, RPL7A, RPL8, RPS19BP1, RPS27, RPS3, RPS3A, RPS4X, RPS5, RPS6, RPS6KC1, RPS8, RPTOR, RRAGB, RRP1, RSF1, RSRP1, RTKN, RTL6, RUFY1, RYBP, S100A13, SAAL1, SACS, SAMTOR, SATB1, SAXO6, SBNO1, SCAF11, SCYL3, SDAD1, SDCCAG8, SDHB, SEC13, SEC14L2, SEC16A, SEC24B, SECISBP2L, SELENOS, SELENOT, SEMA3E, SENP5, SEPSECS, SEPTIN9, SERBP1, SERINC1, SERINC5, SERTAD4, SETD1B, SETD3, SETD5, SF3A1, SF3B1, SFPQ, SGK3, SGMS2, SGPL1, SGPP1, SH3D19, SH3GL3, SHISA5, SHLD2, SHMT1, SHOX2, SHPRH, SHROOM3, SIM2, SLAIN2, SLC10A7, SLC14A1, SLC15A4, SLC16A1, SLC16A7, SLC16A9, SLC17A5, SLC19A2, SLC20A1, SLC25A12, SLC25A17, SLC25A23, SLC25A30, SLC25A32, SLC25A36, SLC25A40, SLC27A2, SLC29A2, SLC2A1, SLC2A12, SLC35A1, SLC35A5, SLC35D1, SLC35E2B, SLC38A1, SLC41A1, SLC41A2, SLC41A3, SLC45A4, SLC47A1, SLC49A4, SLC4A1AP, SLC60A2, SLC7A6, SLC7A8, SLC9A6, SLFN5, SLITRK5, SLU7, SMAD9, SMAP2, SMC1A, SMC3, SMG8, SMIM13, SMIM19, SMN2, SMS, SMURF1, SMYD2, SNAI2, SNCA, SNRK, SNRPB, SNRPB2, SNRPD2, SNX13, SNX24, SOCS5, SOD2, SON, SOX4, SOX6, SPAG1, SPAG5, SPAST, SPATS2, SPCS1, SPCS2, SPCS3, SPG11, SPG21, SPICE1, SPIN4, SPRING1, SPTBN1, SPX, SQSTM1, SRF, SRGAP1, SRI, SRP19, SRPK1, SRRM1, SRRM2, SRSF1, SRSF10, SRSF11, SRSF12, SRSF3, SRSF7, SRSF8, SSB, SSX2IP, ST6GALNAC4, STAMBP, STAT1, STC1, STEEP1, STK3, STK33, STK38L, STMP1, STXBP1, STYX, SUGT1, SUMF1, SUPV3L1, SWT1, SYF2, SYNCRIP, SYNGR1, SYNJ2BP, SZT2, TADA1, TAF10, TAF13, TAF15, TAF1D, TAF6, TAMM41, TANK, TAOK1, TAPT1, TARDBP, TAS2R19, TASOR2, TATDN1, TATDN2, TBC1D14, TBC1D24, TBK1, TCEA1, TCF19, TCF4, TCP1, TDRP, TEC, TENT4A, TET2, TFB1M, TFPI, TGFBR2, TGFBR3, TGS1, THAP6, THAP9, THOC1, TIA1, TIAM2, TIFA, TIGAR, TIGD2, TIMM44, TIMM8A, TLCD5, TLE4, TM2D2, TM9SF3, TMEM100, TMEM129, TMEM131L, TMEM132A, TMEM135, TMEM167B, TMEM178A, TMEM181, TMEM182, TMEM218, TMEM250, TMEM263, TMEM39A, TMEM64, TMEM80, TMEM87A, TMEM87B, TMEM9B, TMPO, TMTC4, TMUB2, TNFRSF19, TNKS2, TNPO1, TNS3, TOP1, TOP2A, TOPORS, TOR3A, TOX4, TP53INP1, TP53RK, TPD52L2, TPM3, TRA2B, TRAF5, TRAK2, TRAPPC11, TRAPPC2, TRAPPC2L, TRIAP1, TRIM16, TRIM24, TRIM3, TRIM6, TRIM9, TRIR, TRMT10B, TRPC4AP, TRRAP, TSC22D1, TSG101, TSHZ3, TSLIG1, TSPAN12, TSPAN3, TSPYL4, TTC1, TTC39B, TTLL7, TTPAL, TTYH3, TUBD1, TWF1, TWSG1, TXNDC12, TXNRD1, TYSND1, TYW5, U2AF1, UBA2, UBE2D1, UBE2D3, UBE2G2, UBE2K, UBE2L3, UBR2, UBTD2, UCHL1, UCK2, UEVLD, UFC1, UFSP2, UGT8, UIMC1, ULBP3, UNC5C, UNK, UQCRB, UQCRC1, UQCRQ, USP1, USP12, USP22, USP34, USP44, USP53, USP6NL, USP9X, USPL1, UTP14A, UTP15, UTP4, UVSSA, VAMP3, VAMP7, VANGL1, VASH1, VEZF1, VPS13C, VPS13D, VPS4B, VTI1A, WARS2, WASF2, WASHC3, WDPCP, WDR31, WDR37, WDR44, WDR5B, WDR62, WDR70, WDTC1, WRAP73, WSB1, WWP1, XPNPEP1, XPO1, XPOT, XRCC2, XRN1, YARS2, YBX1, YBX3, YJEFN3, YPEL2, YWHAE, YY1, ZBTB10, ZBTB18, ZBTB26, ZBTB37, ZBTB41, ZBTB43, ZC2HC1A, ZCCHC10, ZDBF2, ZDHHC20, ZFP37, ZFYVE19, ZMYM2, ZMYM4, ZMYND11, ZNF14, ZNF182, ZNF207, ZNF224, ZNF267, ZNF273, ZNF282, ZNF283, ZNF300, ZNF326, ZNF33A, ZNF354B, ZNF407, ZNF440, ZNF548, ZNF551, ZNF566, ZNF567, ZNF616, ZNF618, ZNF638, ZNF674, ZNF697, ZNF704, ZNF714, ZNF721, ZNF738, ZNF75D, ZNF772, ZNF782, ZNF813, ZNF891, ZNRF2, ZRANB2, ZWILCH
